Paper: PMC13753672 (part 37 of 61)
Source: Rummagene, which extracts columns of genes from supplementary tables. Genes are given as human symbols even where the study used another organism, and not in the table's order.

Column: PTR-40-6154-s001.xlsx-Sheet1-Unnamed_106
Genes (1767): MYBBP1A, ORC1, PPARGC1B, COL14A1, TBC1D2, TRIM27, DUSP9, LAMP3, APOE, VGF, ZMAT3, NCS1, CNGA3, CCT5, NFYB, NEDD8, MRPS26, SAP30, ENKD1, UTP15, TICAM2, EXO1, ANTXR2, CCNE1, LRIT3, NDUFA2, BLTP3A, DOHH, RRP9, ANKRD66, BYSL, AP4S1, RIBC1, TYMS, MYO5C, PRSS16, DNAJA4, PDXP, SLC25A37, UQCR10, RNMT, CCR7, LONRF1, NDUFA9, DYRK3, ZIK1, GART, TAGLN3, NFIL3, FBXO33, ZNRD2, LARS1, GATA4, RAB20, NUFIP1, NIFK, ENTPD6, JADE3, THOP1, CDC34, STARD5, BRICD5, CDKN1A, HEATR3, ORC6, CWF19L1, TIMELESS, TLCD2, POP1, GDPD1, KCNJ12, PREP, MRPL55, PALS2, SLC35F1, KRT76, MSANTD3, CD300A, ZC3H8, SAMD12, PKP3, MDM2, SLC25A15, HILPDA, ZBTB7C, IL18R1, EXPH5, COX6A2, HELQ, GOLM2, TTC9, ELMO1, MRPL47, WDR4, CCDC25, RNASEH2A, AIG1, XRCC2, ABCC12, TINF2, MCM10, GDAP1L1, BFSP2, FLCN, TTLL11, GCSH, TMEM69, PHF7, POLR2E, BRF2, UPK1A, PARVB, S100A3, BAG1, AUNIP, NHP2, LSM5, ERLIN1, FAM228B, TCOF1, PIGF, CDV3, CHCHD4, DNAAF10, TRPM2, SACK1C, ADSS1, MCAT, CHCHD1, SLC3A2, RANGRF, VWCE, KARS1, SPATA13, TRAM1L1, GTF2H1, NOM1, DHRS7B, PLAUR, LRP2, ZFAND2A, SLC1A7, MMP3, HSPA5, YBEY, SINHCAF, RBM48, PFDN1, ELP5, NOMO1, PTPRT, OSTN, MOAP1, CNBP, CCT6A, EIF2D, IPMK, PHGDH, CABP1, POLR1E, COX10, EMX2, PGP, ETV5, PTPN22, PIWIL2, BOP1, NFKBIB, RPGRIP1, NOXRED1, DTL, SELP, ZNHIT6, LIF, POP5, NCF2, SHMT2, CCDC116, MSMP, MRPL2, EGR3, TMOD4, QTRT1, HAVCR2, GPR45, MRPS30, CHCHD2, ANKMY1, SERPINB2, GAREM2, OPN3, QRSL1, DGAT2, ATP6V1H, GPT2, HNRNPF, HMGN1, FLRT1, WDR18, NXT1, RRAGA, HTATIP2, VDAC3, AMIGO1, MTFR1L, MCFD2, NKAIN1, ATP8A2, SLC1A4, TOP1MT, CNTF, EXOC3L4, MMD, SVOP, PLK3, PAK1IP1, UCHL3, TADA2B, DTYMK, CFAP53, C2, NTMT1, STOML2, PSMB5, PSMC5, RRP8, DMKN, MED30, RNF225, PRKG2, NAA25, PLCL1, ENOPH1, SLC24A5, SMOX, TIMM50, WDR55, NOA1, GSTA4, SAC3D1, COBL, NDC1, CINP, AGPAT5, RSPH6A, PRIM1, SMU1, PNKP, KYAT1, IVL, SURF2, PLCD4, BTBD18, TECTA, PI16, TOMM5, TAMM41, SNRPD2, ZXDA, SLC9A9, KCND3, TXNDC2, SAT1, ADH5, MRPS6, SOAT2, RBMX2, COA7, POMP, GFER, FIBCD1, TM2D3, SRM, SPAG4, GSDME, SLC39A11, PDCD6, IDH3A, CDC45, RABEPK, DNAJC9, BATF3, GCNT3, RHEBL1, NAF1, TMEM128, SMYD1, EBNA1BP2, MRPS7, KRT8, FEZ1, INPP5D, NCEH1, ABCA12, GSR, EGR1, MUCL3, NFKBID, FOSL1, SLC5A8, LGALS8, PWP2, SLC16A6, PLET1, PSMG1, EEF1E1, SLC25A26, IL18RAP, EEF1B2, NIP7, PHOSPHO1, LBHD1, WDR73, ATAD3A, AMZ1, CD93, VPS37B, GRHL2, FARSA, SMCO4, ITIH2, BPGM, AHSA1, CDSN, FAAP24, USP50, SLC23A3, SERPINE1, RHPN2, MEP1A, INTS11, THEM4, NELL2, HMGA1, MADD, PTGS2, PRR7, POLR1A, MREG, LOXL4, DRG1, EXOSC5, CLPB, DHX37, ZBTB39, DNPH1, EMC4, ESD, ITPRIP, PARD6G, IL1A, FOXN1, IVNS1ABP, ABI3, NNMT, GHITM, KRT14, TRMT61B, MBOAT2, TMEM154, PRELID3B, SFMBT1, CCDC86, ITPA, OXT, IMP3, DEPDC7, STRAP, RRM2, PFDN2, TSLP, IFRD1, MRPS23, WDR74, DDX21, ASNS, FOXRED1, ABRAXAS1, FAM174C, PDCD2L, DOCK3, SPATA9, XPO5, BTG2, STC2, PAIP2B, MRPL17, RANBP1, CCDC117, SCAMP5, TDG, NCBP1, HIRA, CDCA5, STMN4, CFAP45, KANSL2, DNAJB13, SHMT1, PLS1, CDPF1, SPRYD4, SIRAL1, BCAR3, THRB, TSR3, SLC16A1, TAF5L, USP10, ALYREF, SLC29A2, LTO1, ERCC1, WDR36, MCM4, NOCT, CHAF1A, NPM3, SET, BLVRB, GNPNAT1, HSPA9, LRRC4B, EXOSC7, RFLNB, TIMM23, RPS6KA1, NDUFAF2, ITK, UBE2T, MPHOSPH6, EIF4A1, EEF1D, TXNL4A, CTU2, LSM7, ZBED5, LSM1, NOL9, PRPF31, BRIX1, SLC25A5, MRPL58, DDIT3, TOMM20, DCAF13, ZBTB18, LINS1, LRPPRC, RAD51, PGAM5, ASCC2, ALDH8A1, POP7, IGFBP4, GTPBP10, RUMY1, SLC67A2, ABCF1, GARIN1B, RPS6KA2, ORMDL1, RELT, ERH, MRPL3, THEMIS2, RPP14, GRPEL2, HMCN1, ESRP1, RSL24D1, DIS3, ALPI, U2AF1, CNPY2, GALNT11, USP36, SGCA, RNF183, HOMER3, RPA2, LEF1, RPP30, NOLC1, SLC5A6, ADCY3, SDK2, PRR32, NR4A3, SERP2, NRXN2, SURF6, MAOA, SNRNP40, EIF3B, TIMM10, KNOP1, ATF6, KLK6, SSX2IP, TGM1, NME2, FLRT3, KRT5, IL1R2, CSTF2, FEN1, SDAD1, ARHGAP22, BBS5, DUS2, SLC27A6, PBK, EXOSC2, BAAT, MSH4, MFSD6, ABCC4, DUSP4, KRT71, DDX20, PLA2G12A, NOP9, MRPL16, ANGPTL6, SGPL1, NFATC2IP, RAE1, TACO1, NOP14, RMP64, ANKRD33B, TNFRSF21, ECSIT, PHF5A, LZTS1, RAB11FIP1, GPS1, SLC6A9, DHRS7, MED27, GRIN3A, STEAP1, LLPH, TBKBP1, ITGB2, RAB33A, EGR2, BUD31, TMEM202, CBR3, RBM8A, DDX56, RPS6KL1, TTF2, RFC3, ZNHIT3, LDLRAD3, TOMM22, HDDC2, API5, RPIA, ELP1, NUBP1, RUNDC3A, MRPS18A, SLA, ST6GALNAC2, LRP8, MED6, TAGAP, SCO2, NR2C2AP, SLC22A4, FASTKD2, IER2, MLX, TRMO, TFAM, IL33R, CATSPERD, PSPH, GINS3, MTHFD2, AIFM1, CYP1A1, MTHFD1, SH2B2, EIF2B1, ZCCHC10, HEATR1, TUT1, DIMT1, IL6, DNAH6, SPIRE1, DHPS, DNMT3B, MAK16, EXOSC3, DDI2, SCML4, YKT6, TAF4B, TXNRD3, REEP6, PRMT1, ARV1, ACOX2, SPRYD7, USP31, EXOSC1, VPS36, POLR2K, GTF3C6, CMSS1, FAM171B, LEPROTL1, SLC35B1, SLC37A2, CIAPIN1, DGKD, BLOC1S2, CEBPZ, JUNB, CDC6, ALDH1L2, WDR5, IPPK, PUM3, CFAP70, GLA, MAPKAPK5, WFS1, GSTO2, RNASEH1, MAGOH, LETM1, TGDS, XPOT, PDE12, CIART, RBM17, SLC16A10, SMN1, HMOX1, TMEM236, MTLN, NAGPA, SACK1E, RCL1, NAT9, PSMD13, MTM1, ETV4, NOP2, PHOSPHO2, PNO1, MED10, YARS1, MYO19, MCM5, LAMC2, PRPF4, APRT, BOD1, NOL6, ASF1B, IL36G, SLC4A11, MRPL15, HSPE1, SF3B6, DPH3, TAL1, CPOX, EREG, RND1, UQCRQ, COMMD2, TCEA1, RAD1, DHX29, KCNH2, RAN, CTH, H3C11, MAGEB2, MRPL41, POLR2G, WDR3, FGF18, SNX20, TMEM238, NVL, UTP18, TCN1, TIMCC, RASGEF1B, GRWD1, NUP107, ESAM, GADD45G, NOC2L, SLC35E4, MEF2B, CTDP1, CCT8, KCNE2, VPS11, EDA2R, PES1, WRNIP1, SLC48A1, DUSP18, XPO4, IFITM10, PLA2G4A, EIF4A3, GET3, STOML3, PUS7, COX5A, SLC10A3, BMS1, STK39, RIPK3, GSTA5, GRPEL1, MARK1, PECR, RIOX1, SBK1, TEX30, ADA, DUS4L, CD80, SLAMF9, SLC7A5, GPAT3, PLAGL1, KAT14, LCMT2, BCCIP, DKC1, ARAP3, UTP20, LRRC8D, PSMC2, CDKL3, NGRN, PARL, DCUN1D4, NELFE, SEMA3G, ACSBG1, PAG1, CFAP74, ABT1, PHF10, POLR2D, MRPL34, THUMPD3, DNAJA2, TWNK, EIF3D, HHIPL1, CPT1B, INTS10, TRMT10C, MYCL, TREML4, PDZK1, MARS2, ICA1, NUBP2, ETS2, SQSTM1, PFAS, SLCO2A1, SLC45A3, GTF2F2, IER3, TDP1, FERMT3, INIP, GNL2, UTP4, NUDC, TNFRSF4, GCC1, GATC, AKAP3, MTFP1, TMCC3, ADGRA3, RASSF5, SRFBP1, UTP25, CRYBA4, PARVG, TSR2, CDCA7, TRMT6, FITM2, CREB3L4, COQ10B, HRH1, CCDC137, DUS1L, AFP, GMNN, RTN4IP1, SLC20A1, LYSET, NUDT8, OSER1, TAF12, LARP1B, EIF6, EIF1AD, ADSL, TRAIP, NXPE3, LANCL1, LRRFIP2, PIGW, GRK6, CLEC2L, OTOG, COMMD6, AVPI1, EPHA2, ADORA2B, NOB1, NDUFA1, PARP1, RAD54L, PLP1, MRPS34, LMNB2, ORAI1, SETD6, SMYD5, MFSD2A, HROB, CLP1, GAR1, NME1, EIF2B2, NECTIN4, NSUN2, CHEK2, DPH2, SGF29, NDUFB6, P2RX7, CCDC181, SEPHS2, EXOSC9, MRPL52, RWDD4, PTRH1, SLC7A11, TSKU, XRCC6, AMPD2, HAUS7, MRPS2, RTL10, CHRNA2, LRRC69, GINS1, ELFN2, TARS1, SLC39A6, RGN, KCNB1, TTC27, TIMM17A, SRPRB, IMPDH2, BARD1, MRPL43, NUP43, DNAAF2, EMC8, CITED1, EEF1AKMT4, MINDY3, PPIL1, DENND2D, RPS27L, ALLC, MEX3B, MCM7, OLFM1, TAMALIN, ZNF750, METTL22, MMEL1, HSPBAP1, MED28, POLR2J, KRT86, FAM180A, CFAP298, NME6, CDC42SE2, LAS1L, FSCN3, PCGF6, RRP12, NUP188, PSMG2, GCLC, HAX1, HSPA14, LYAR, DDX54, EPS8, USH1C, CPSF2, RRAS2, NUP85, SMNDC1, NOL11, PPP5C, UBL3, NAV3, MTUS2, GPR137B, GOT1, E2F2, NOL10, FGF21, SQOR, RXYLT1, PINX1, TGM3, PWWP2B, NSMCE3, GGCT, LYSMD2, CLPTM1L, DDX27, YBX3, ASGR2, GDF15, OTOP1, C1QBP, PTGES2, SNU13, POLE3, MCM8, RRH, TOMT, GK, RRP15, IL17F, RPP40, ALKBH2, CUTC, SNX11, CYFIP2, SMG8, DDN, BZW2, UQCC2, BAMBI, PDE1A, DHX33, LRRC59, MRPL20, PTGS1, ASF1A, YWHAG, GABRR2, EFTUD2, PSMB6, GPR132, TALDO1, GEMIN2, ARFRP1, NUP62CL, DACH2, KCNN1, VNN1, PPARG, CALCRL, CYCS, UPP1, IFRD2, ATP6V1C1, POLR3E, NECTIN1, EIF2B3, DUSP12, HSPH1, ARHGEF33, SPOUT1, RARS1, DCTPP1, TIMP3, UBTF, NOP10, FAT2, FCF1, MRPL21, NMD3, SMIM3, LIX1, ETF1, RHOBTB2, DNMT3L, CARS1, CALR3, PRKRIP1, HGH1, TUBA4A, PSMD6, ORC2, TTC13, CADM4, ATIC, SMAD7, PDLIM1, POLE2, GSTA3, SSRP1, REXO4, SLC43A3, SLC16A13, PPM1F, TOR2A, GCH1, NARS2, SS18L2, LRRC24, GTSE1, HTRA2, FAM185A, CERS3, HMGA2, SHQ1, PTP4A1, DUSP2, AARSD1, EXOSC4, KRT6A, CTSL, PADI2, DHX8, DDX31, UNC45A, ALG8, SSTR5, ADI1, FOS, TNS4, AWAT2, EIF2S1, P2RY2, DNAJB11, TCF23, PYGM, KLF5, ZNG1A, DENR, TOMM70, LAYN, RBM19, DBR1, WIPI2, MFSD1, RPL36AL, NDUFAF6, CHRM1, GSTA2, KRT16, RPA3, PCOLCE2, SNRPG, HARS1, ING2, ATP6V0E2, L2HGDH, CTRL, ALDH18A1, RPL7L1, CDC25A, FBXW10, CLN8, LIPT2, TMEM171, ATF3, RRN3, PSMB7, SCG5, DUSP6, MTR, ETFB, CELSR1, PRMT5, BTG3, LTBP1, ARL4C, TMEM126A, ANXA3, PARD6B, SLC20A2, AIPL1, YRDC, RBM28, MAFF, KPNA1, DDX1, DDX28, CEP78, SLC61A1, WARS1, KCTD13, TEFM, GTF3A, TIPIN, MACIR, AEN, EPRS1, GTF2H5, CGAS, PPID, LSM8, ITGA7, DDX51, PMM1, UTP23, NUP37, CSF2, KCNMA1, LY6G5B, EIF3G, GNB1L, ATP6V1F, BEND3, NUP93, TFAP4, ZPR1, MED18, NAPSA, CMYA5, MCRIP2, PPIE, ANAPC7, VAC14, PRTG, PPCS, CIB1, NOC3L, DRC9, POLR2L, ADH7, ADAT2, EMC6, DCTD, URB2, TMEM38B, TENM4, SCO1, PRPF38A, CPNE5, AVIL, PTPRE, CASS4, RAP1GAP, SLC25A33, ARPC5L, SRXN1, TRIM36, JAGN1, PPA1, CRY1, GNPDA1, TFCP2L1, MDN1, GPN1, DCUN1D5, AFG2B, MRTO4, HOXC13, MRPL13, PPP1R15A, SMAD1, ATP8B4, NKRF, CDT1, TMA16, THOC5, TIMM22, PPP1R14B, PPAN, PCNA, PDZD7, PDCD5, NUP160, PMS2, CD300LB, GEMIN6, ATP23, LY6S, AK6, MIGA2, WDR12, CAT, TBPL1, ODC1, NEURL3, EIF2B5, PRMT3, FASTKD4, DYNAP, LGR6, LAD1, H2AZ1, ASH2L, ELAC2, GPATCH3, CHKA, MRPS17, DHFR, EAF1, OSBPL2, PROCR, KTI12, AQP8, NOP16, RUVBL1, UNC5B, EIF5A, PTRH2, CYB5R1, TEAD4, PTPN6, SNRPD3, SSU72, RPF2, PTGES3, TMEM179, SLC1A2, ATP2A3, NUP50, SLC30A1, PDCD11, ABCC1, DNAJC12, SLPI, UMPS, SOCS2, LRRC8B, NGDN, ZMYND19, ZC3HC1, TTC23, TBL3, L3MBTL2, PSME3, RNPS1, KLHL10, NDUFB1, PANX1, AVEN, UTP14A, AASDHPPT, MTRR, TOMM40L, NPLOC4, FBL, NPC1L1, NIBAN3, HERPUD1, CD274, ALG1, TRIB3, DDX41, FAIM, PDE2A, DUSP5, GSTO1, POLR1B, ENGASE, POLR3D, RCC1L, HBEGF, BCKDHB, PLEKHA3, LSG1, NASP, MRPL22, MCM6, LAP3, QTRT2, DUSP1, PSMD14, CUL2, MED17, SLC6A4, BOLA2, GBX1, NUDT19, MTMR10, ZNHIT2, GFM1, PEX11A, TNNI1, ZFP69, MTTP, FPGS, LRRFIP1, THAP12, NLRP3, PRMT7, CRLS1, CAGE1, APBA3, DLL3, MED8, TRMT61A, RAB5IF, WDR89, PHLDA1, AMFR, CCND1, SH2D6, BNIP5, PEX14, CFAP91, LRRC73, CCN1, DDX39A, SWAP70, MYC, ABCB6, GPRC5A, TBCB, CRNKL1, GDNF, OTUB2, NYX, HK2, AFG3L2, FGFBP1, NDUFAF4, CYP2U1, TIGIT, PSMA3, CTSW, DNAJC11, SLC35H1, CLPP, ANK1, PDCD2, LCP2, EID3, LZIC, SENP3, SF3B4, GADD45A, DCLRE1B, NFXL1, ARID5A, CDH24, SLC22A23, DDIT4, UBE2R2, B4GALNT3, UNG, LTV1, STIP1, PRMT6, UBE3D, GUSB, NSUN5, AATF, MMP11, TMEM74, KIF21B, WDR46, KLHL21, GTF2E1, CEBPB, AK5, CD79A, NAT10, STBD1, HIPK1, GJA1, GBE1, TNFAIP2, MMP10, PUS1, AARS1, DARS2, RRS1, SLC16A11, HPDL, SESN2, FRAT2, CENPU, YAF2, CLNS1A, TOMM40, POGLUT2, TATDN2, SRPK1, AFG2A, BUD23, SMG5, ADM2, TEX52, PPM1G, SAE1, USP39, THUMPD1, MYBL2, BCL2L15, TAF7L, PA2G4, PSMA5, ORC5, CMTR2, SMIM26, TNFRSF12A, ATP13A4, CCT3, FTSJ3, MCTS2, ALG3, NDUFV1, ENDOG, RPS19BP1, SDHAF1, HEMK1, DDX18, BCAT1, MRPL12, SNUPN, EXTL1, GEMIN5, RANGAP1, ALS2CL, NUDT5, RIN1, METTL16, SLC12A8, TFRC, TMEM120A, CCDC13, PPP1R8, SYT14, PFDN4, TMEFF1, METRN, AKIRIN1, OTUD3, GPATCH4, EIF1, ANGEL1, FIBIN, BLOC1S4, CD72, GPC1, NES, AHCY, TARBP1, PVR, MYOM2, BEND6, MTBP, RDH13, RUVBL2, TRIM66, BFSP1, PDSS1, BAX, EPB41, MRI1, MCM2, ALAD, LRRC51, UBQLN4, ELOVL4, PHB1, NUDT1, CEP76, EIF4EBP1, CD53, MROH8, PSMD7, SLC5A1, TIGAR, SERINC4, POLR2F, CCDC124, YARS2, GCLM, TSPAN2, MYD88, SLC19A2, CFAP184, SPRY4, TNNT2, CAMKV, FCRLB, POLE4, SYN3, TYRO3, BPIFC, RAD51C, TLE1, BID, URB1, MRPL46, NABP1, ATP5MC1, DLGAP1, MRPS18B, ABCF2, ITPRIPL2, SLC40A1, UCK1, NGEF, CLUH, SLC41A3, PSMB3, UBLCP1, PSMG3, KCTD19, NR4A1, PFDN6, GUK1, TSFM, PAQR3, WDR77, DNER, CCT2, FZD4, CPTP, HYOU1, CYP26B1, OSGIN2, TYMP, PIN1, CYTH4, MED22, SLCO4A1, PRPF19, HECW2, NAA50, GTPBP4, H2AJ, ASGR1, FETUB, POLR1C, TSEN15, CCNJ, NDUFS5, LRP4, CTPS1, TBX2, PYCR2, TIMM9, GTPBP1, XRCC5, GPN2, NECAB2, FMNL1, NUCLEOLIN, TMEM147, MPHOSPH10, HFE, CYC1, CDH4, CCNO, DOK7, PRDX6, CLDN11, DNA2, CLBA1, GASK1B, CENPS, RPUSD4, RCC1, IL12RB1, TUB, ST6GALNAC4, TEDC2, CACTIN, SIAH2, FNDC4, GTF2H4, PSMC4, AMPD1, FKBP4, ADGRF5, COLEC11, EXOSC8, RPUSD3, AHCYL1, HSPA4, RBM38, DNAJC2, WDR75, CPSF4, ID2, SLC4A1AP, NUP54, ABITRAM, ACOT2, RNF149, GNL3, NQO1, GMPS, CAVIN4, PSMD5, POLR1G, ITGB7, SNRPA1, GLRX5, PSMC3IP, DPH5, GFPT2, KAT2A, DUT, NOP58, SYT7, SUMO3, MRPS22, CIPC, HTRA1, RIOX2, MRPL38, WDHD1, NARS1, COX11, SERPINF2, PLB1, SF3A3, ISLR2, ORAI2, OXNAD1, BBLN, NIM1K, UBE2E1, GRHL1, FEM1A, PHB2, UFSP1, STRBP, TSR1, NLRC3, ACTL7B, PPIH, PODXL, GSTA1, TOE1, BPNT1, THG1L, MECR, TFDP1, RETSAT, CHD1L, CRCP, NOP56, DYRK4, IL17C, RPA1, CCT7, LPO, CCDC51, AQP9, POLR2H, DNAJA3, POLR3A, RSL1D1, NT5DC3, RAB3B, MMP13, RTCA, SMIM24, CHPF, PGD, PWP1, P2RX3, COPRS, LSMEM1, NOC4L, RRP36, BCL7A, SPTBN4, AP1S3, FASTKD3, APMAP, KLHDC4, EMG1, GEMIN4, NIF3L1, SEC14L5, ADAT1, LRRC71, TRIP13, ANKRD1, CLDND1, SLC25A28, PPFIA4, PUS7L, SUOX, CNPPD1, PPTC7, BTBD10, DNAAF5, SLC6A19, CACYBP, PSMD2, RPUSD2, PPAT, TRUB2, FAM110C, CSRNP1, RECQL4, HNRNPAB, VMA12, PRPS1, THYN1, SNRPE, MCM3, INSYN1, MYDGF, FHDC1, PSAT1, CHAC1, TXNRD1, POGK, PLIN2, TMEM268, DPF2, TXN, CAD, VWA3A, HIRIP3, SCARB2, L1CAM, MYOM3, LCK, NUTM1, HSPD1, IMP4, METTL13, SAMM50, MRM3, SLC25A39, POLR3H, ALOXE3, CHAF1B, GSTP1, MTRF1L, NECTIN2, SLC1A1, GPR84

Column: PTR-40-6154-s001.xlsx-Sheet1-Unnamed_107
Genes (2046): TRPM7, CERT1, RREB1, PRAM1, DZANK1, PLEKHH2, SH3KBP1, COPS2, MYADM, IKBKE, GDPD5, LGR4, ECE2, ARHGEF15, TASOR, PPFIA3, ESYT2, AP3M2, USP35, CDC27, NRBP2, ADAMTS15, PNLDC1, PRR33, HMGN3, TNS1, BMP1, MT-ATP6, DCHS2, CLDN9, STEAP2, TIPE1, CYP27B1, TFPI, CKAP5, EDNRA, POU6F1, ZBP1, ADAM10, DGKI, HECTD2, DHX58, DGKA, TRABD2B, PPM1H, RELL2, ST3GAL1, ANXA6, CREBRF, FBXO2, PALLD, HAS2, NCOA7, CLYBL, IZUMO4, SEMA3C, PTPN13, ZFYVE1, SVIL, RHOV, THBS2, H2BC8, FGF23, PSMB9, ZNF431, PSD3, UPP2, CD34, TASOR2, CDKN2B, ADRA2A, PTBP3, CLIP4, SPATA24, EFHC1, SQLE, FAM227A, MVK, GOLGA2, ETV1, CACNA1A, ARFGAP3, GABARAP, IFT80, TAOK1, NPY1R, RINL, WDR6, IFITM2, PRND, NANOG, DDAH2, YPEL4, MATR3, LRRC75B, DNM3, DOP1B, HSD17B7, FNDC3A, CYGB, EPHA4, AMN1, MAPK8IP1, NOL3, WFDC12, ZFX, LRRIQ3, ACRBP, RGS11, DPEP1, ZFPM2, MSANTD1, TCN2, ACSS2, FOXRED2, ABLIM2, LRRC75A, ANGPT1, SESN1, HECTD4, ELL2, PHF21A, TAF1, B3GAT2, GPR75, GPR162, S1PR1, LIPG, SFMBT2, FBLN1, SRR, MTURN, MICU3, NFIA, DCAF6, LAMA4, SDC3, PLEKHA4, SSBP3, CHD3, WNT6, IRF7, RTL1, CCDC18, ADHFE1, NTRK3, N4BP2, GRIK5, NRGN, LMBRD2, SH3PXD2A, LENG8, EHD2, GSTT1, SELENOM, MT-ND5, ATF7, CD109, SNX14, PLCD1, MANEA, C1GALT1, CASP14, PTGIS, CISH, ADAMTS1, STK36, COL9A3, DCXR, FRK, RPS6KB1, TRIM7, RASA1, PLPP3, TET2, SMARCA1, HOOK3, AGER, HSDL2, GNG2, MAP1A, PHC3, IFI44, TUT4, PDCD4, TMEM38A, MTHFD2L, ATP6V0A4, PLAT, IQSEC1, CBLN3, S1PR3, ITGB3, KLHL33, ICAM5, CAPN5, PSMB8, F8, SYNE2, SYNGAP1, PLTP, NRP2, AGBL3, SLC35G2, LCORL, NEIL3, NBEAL1, PEG3, THBS1, MOSPD3, PCMTD2, GPR17, VAMP2, ULK4, DPY19L4, HSD17B14, CACNB4, ABCA3, PNMA1, PELI2, PHIP, ACOT11, PIF1, KRT19, KANSL1L, CTF1, RAB7B, MEDAG, SPAG6, GRB14, FAM114A1, GDPD3, SCN10A, IRF9, ZHX3, NHSL1, CAVIN3, FOXO3, ZCCHC24, CYB561A3, REP15, PLEKHG2, CTSH, SCLT1, MYO18A, VEGFD, DENND1A, CLDN15, CYP1B1, AP3S1, BIRC2, PROKR1, GLT8D2, TVP23A, MID2, GNAO1, ANKRD12, FST, ODF2L, GALNT4, EMILIN1, OAS2, LCTL, ESCO2, SNX32, SPATA6, KXD1, TCP11L2, P4HA2, NOTCH1, COL11A1, STARD13, MOSPD2, CX3CL1, CD2AP, CLMN, PPM1K, RUSC1, TPMT, ZDHHC9, MAGT1, NR3C2, ISM1, OLFML3, CCNB2, SERTAD3, MSRB3, CP, ADCK2, FAM107A, JARID2, CLDN2, ABHD3, POLM, GALNT15, SACS, GCC2, HSPG2, COXFA4L2, MGA, ARSA, RUFY2, HOXD3, VCL, SYNC, MXRA8, ROCK1, IDI1, TCEA3, GMDS, SAA1, PPL, FUNDC1, CARNS1, RESF1, UBD, NGLY1, SH2D5, DNAI7, IKBIP, HID1, SREBF2, LUC7L3, MAP3K15, LRRC55, PRSS23, EIF2AK2, GRIA1, LRRC27, SNAI1, RBM20, KCNRG, AACS, HEG1, AFAP1L2, ATP7B, ARMC2, CABYR, ADAMTSL2, MCC, SLC25A20, YDJC, GAS7, COL6A5, CCDC82, NFKB1, SWT1, COL4A6, SCAI, EBF2, GBP3, NSRP1, TNFRSF14, SLC31A2, ARHGAP26, KIF5A, TRERF1, CNN2, CDC42EP2, IL1RN, ANKRD16, NEMP2, CDH11, HSD11B1, OGN, CENPF, BCL3, TAGLN, OLR1, PRELID2, PLCB4, UPF2, ATOSB, LNPEP, IFIT3, SH2D3C, TMSB10, DOCK11, RNASEL, CXCL5, NR4A2, KIF9, BCR, CFAP100, ITGA1, GLIS3, TAB3, PTPDC1, PARPBP, MXD4, LAMB2, MFAP5, MBNL2, PEG10, TOR1AIP1, HCFC2, LZTFL1, DGLUCY, ATP8B2, RGMA, GALE, NRIP2, CCDC39, WDPCP, SORCS1, MERTK, RAB30, DAG1, EPB41L2, ERLEC1, PCDHGA6, TMTC3, HMGCS1, KIFC2, SOHLH2, MAPKBP1, ASPN, SPARC, PDP1, YIPF2, ENO2, SH3PXD2B, MYO7A, HTRA3, LCA5L, RGS8, FLT3LG, CCDC62, B2M, ARHGAP31, AFF3, SLC12A2, GBGT1, CHD9, ZFP41, CAMP, FBXO44, BICC1, CFAP69, CFAP46, CPEB2, ZBTB37, TCP11X2, ZDHHC20, PCDHGB1, PLAC1, PHF19, THRA, ICAM1, MXD3, RASGRF2, GPER1, ARSJ, CARD6, LRRC46, TRNP1, XIAP, MT-ATP8, MYL9, TSPAN32, APLP2, ARNT2, BTBD6, FIGNL2, TMCO6, TMEM119, HP, SPIB, LPIN1, DNAJC28, NHS, CSDC2, KIF26B, MPST, ADAMTS12, FNDC1, TSPAN17, C4B, NREP, S100A1, CCDC141, ATP6V0A1, KIF18A, TPI1, ARAP1, PROB1, FZD1, DRAM1, USF3, NLGN2, GGT5, DDO, LIPA, SMC4, PLSCR2, PNPLA8, INPP1, MARCHF7, GRPR, CEP70, PTOV1, FOXO6, LRCH2, GHR, PLXNA2, ADAMTS6, FAS, RSBN1L, GP1BB, NFAT5, SENP7, NDUFV3, CEBPD, KTN1, PIM2, ADAMTS5, STARD10, PDGFRB, TAF9B, HSPB2, TXNIP, TMEM191C, GLI3, H1-5, TTBK2, CENPE, SCARF2, SCD, RDH11, CACNB3, NCKAP5, CCDC28B, TMEM132B, PDS5B, KLF12, APC2, COL5A3, RNF207, DIRAS2, CAPS2, PXDN, MTSS1, EIF4E3, UGGT2, NTN3, BOD1L1, BBS9, IRAG1, YPEL3, ARHGEF3, PHEX, CERCAM, ADAM33, DZIP3, ADD1, ABLIM1, TNRC18, HSF2BP, CHM, MACF1, OAZ2, C1QTNF1, CAV1, CRIP1, FNDC7, LRRC4C, OSGEP, P2RY6, HLTF, PODNL1, GPC3, AP5M1, CHMP4C, TBC1D9, AGL, ARHGAP27, WDR35, SMARCC2, CCN5, H2BC9, H3C2, SERPING1, TNS2, ABCB9, SELENOP, EPHB3, BCLAF1, GBP6, PAK3, KIF6, IP6K3, PCDHGA2, SESN3, UPK3BL1, TLE2, TOP2B, NOTCH3, RAB11FIP2, IFNGR2, RAB27B, CCDC80, NOX4, HMGN5, PLPP1, MBNL1, PKP2, MYLK3, PALS1, ATP10A, RASL11B, EPM2A, SVEP1, HSPA2, TFAP2A, TCF7L1, MGST3, MX2, SLFN5, ASCC3, SETBP1, SFXN4, ADAMTS2, PCDHGB7, FES, TMEM176A, TBXAS1, COL6A1, HES6, NUDT13, ULBP1, RIF1, COPZ2, FAM117A, TCAF2, TREM2, VIM, ACSL3, MAF, BCL11B, PNRC1, DZIP1, MARCKS, H4C14, MTERF2, PER3, KRCC1, XAF1, PPBP, RRAS, CEP295, VPS13A, RASL12, CRYL1, DNAL1, GAB3, NUAK1, NEGR1, KMT2C, FILIP1L, PCDHGB6, IL34, SELENOW, ADD2, PGGHG, KSR1, PCOLCE, CSRP2, CD46, TNC, CCDC159, TTC3, CNTLN, MAPRE3, MBD5, ACADM, MBLAC2, FAM135B, WNT4, SLC7A3, BTBD2, KDM3A, RIN2, CNIH2, NOXO1, TESMIN, SPRED3, PCDHB9, UBE2L6, PCYT2, STAG1, CLK4, COL5A2, CALU, SLC12A6, PRRX1, SIRT5, STAT1, MAPKAPK3, IGSF3, NFIC, RPGRIP1L, ZMYM3, HOXA3, SFT2D3, CTDSP2, H2BC13, ANGPT2, UBA7, DDR1, IDI2, PANK3, CPAP, ADAMTS9, COL1A1, CCSER2, COLQ, AOC3, TMEM278, RTN4RL2, CNTD1, SLC12A5, HYCC2, LAMB3, TMEM170A, P4HA3, ARHGEF25, LMO7, PRKAG3, XRRA1, TICAM1, LGALS4, CMPK2, ATXN7L1, TNFRSF18, NICN1, SYCP1, FXYD1, ZFP90, S100A13, TPPP3, STAG2, HYLS1, STARD4, USP2, CSPP1, SORBS3, NPNT, SSPN, COL6A2, TNFSF13, MYO9A, FADS1, NEMF, FBN1, MYBL1, ABCC3, RNF144B, SC5D, PELI3, CEP290, PBRM1, H2AC25, AKAP7, GNAQ, RAB3D, TRPS1, GULP1, IGF2, ZMYM2, CYB5R3, MT-ND4, DYSF, LIFR, FERMT2, TRIQK, SYNPO, PDGFRL, KRT15, FHOD3, SPNS3, DMPK, EBF3, STEAP4, SPON2, XPA, TUBB2B, KLHL18, KLHL24, ZCCHC7, LFNG, SERPINB8, SRPK2, ULK2, ADAMTS16, LRRC17, TRPV3, FSTL1, RSRP1, GPR137C, APOL6, FHL2, HERC6, USP9X, MINDY2, LRP6, SH3BGRL, ATF2, SMIM14, ATP13A3, ZFP14, MDM4, BNIP3, ZFP28, TRMU, PDK1, HTRA4, GM2A, AMOT, TNIP1, SEMA4G, TANK, STIM1, RNASE4, CBS, AHNAK2, NIPBL, RBM25, SLC25A36, MVD, SFXN3, LGALS9, KIDINS220, PDK2, AKAP11, MKI67, ARMCX1, PLD2, PTPRF, BTBD8, KMT2A, SLURP1, TIA1, NFATC4, SSC4D, CAPN6, MIS18BP1, CHPT1, ARHGEF19, ADAMTS10, RCN3, PMVK, ADGRD1, NUMBL, GSTM2, IKZF2, CD82, RAB13, MKNK2, PCM1, IP6K2, GNB4, REXO2, CELF3, TUG1, NID2, KDM7A, CASP12, DYRK1B, ARHGAP29, PLXDC1, ATXN1, RIPPLY1, SPATS1, IQANK1, ZSCAN30, BCL9L, DNAI4, CXCL16, RGS9BP, AXDND1, MEGF6, KRT81, TBX6, MN1, RAB2B, DUSP11, ZC2HC1A, CYTIP, NUCB2, PARP9, GGT7, MSS51, MATN2, INHA, ZFP82, UNC45B, CDH13, PI15, DSEL, EVA1B, DIPK1A, PCDHGA3, CYB561, TRAPPC6A, ENPP2, TMEM170B, ONECUT2, PCDHGA9, TLR3, MBD6, SEC62, CRYAB, OSMR, DLC1, PCDHB14, OGT, ARID3B, FCHO2, EBF1, COMP, KCND1, RARRES2, WDSUB1, PCDHB11, FYB1, CDKL5, VGLL3, CALHM5, BTD, LMOD1, H3C15, ATP1B2, FGFR2, MEIS2, PRPF39, CCDC122, AGT, STAB2, ARHGAP18, AMER1, LAMP2, CDK16, RNF157, EEA1, CYP39A1, CPEB3, DPEP2, TGM2, LURAP1L, BHLHE40, NOL4L, XKRX, TMEM151A, USP53, ANK3, MAN2A1, RBM4B, SPACA6, LOXL2, NAA80, MX1, PLSCR4, YTHDF3, GABBR1, MTCP1, VEGFC, SSBP4, CTXN1, CISD3, PDLIM2, CCDC92B, TMPRSS6, IFITM1, TRPV1, CCDC183, ACADSB, COL5A1, QTMAN, DMXL1, ORM1, STX1B, SFXN2, FUZ, MAP1B, SEPTIN5, PIK3IP1, SORBS2, ABCB11, ESCO1, ARNT, TTC8, ACSF2, FBXL22, CEP112, MYLK, PBX4, DNAAF9, ARHGEF10, SLC15A2, RGS17, CARF, LLGL2, KLF2, STXBP3, PCDHGB4, MAGI3, SEMA3B, S100G, MICALL2, TECR, CDH2, PTGER1, ANKRD24, ASAH2, TMEM63C, KALRN, TLE5, PRRG1, DEK, MTO1, CLN6, H2BC6, FADS2, CHD6, UBTD2, LDB3, CXCL1, PCDHB15, SPEG, SH3RF3, FAM43A, CYP46A1, CCDC34, GPR88, TRIM43B, NARF, VMAC, EXD2, DHCR24, UBA6, IGFBP6, SNED1, CXCL17, MPND, ARID4A, MAP3K14, RO60, XRN1, PLXNB3, PDE4A, ERICH3, SERTAD4, SPPL2A, HIVEP3, PKNOX2, CSAD, FZD2, CCDC138, H2BC4, RFX5, AP1S2, VWA5A, H2AC6, MLLT3, DNAJC22, CAMK2G, KAZALD1, CIB2, CIP2A, STAT3, ANG, GABRE, LYSMD3, SRSF11, AHR, CEP350, SMC2, CLIP3, IFT74, SMC5, GLIPR1, SFI1, GIPC3, CCNG2, SLC35A5, CLK1, UVSSA, RFTN2, NFKBIA, LMCD1, DAP, PLXNA4, MCF2L, KCNN3, TJP2, HYAL1, VILL, GPR35, PPP1R3C, SEPTIN4, TGFBR3L, ADCY1, AGAP2, RSF1, PTPN4, RBP2, EHD3, ASH1L, CTNND1, CXCL12, NDRG4, CLVS1, KRT7, ZC3H12A, TIAM2, MAPK3, H1-3, SGCE, COL3A1, CDKN3, CCDC167, FDPS, MAGEE1, BNC2, FRYL, GFI1B, TCF4, TTC28, DENND6A, NMNAT3, NCALD, FAM169A, FAM111A, ZC3H12B, PAPPA2, RASGRP3, SECISBP2L, RFX3, MAPK11, EPM2AIP1, PFKM, APOD, TANGO2, ADAM23, CACNA1C, RBMX, UCP2, MTMR11, VCAN, ADGRG1, PLEKHF1, CHST12, CLMP, NAXE, TRMT2B, PHACTR1, TNR, PBX1, PPP4R3B, SLC44A1, LGALS2, MEIS1, DNASE1L1, TM7SF2, COL16A1, FPGT, MYORG, S100A11, HDX, INPP5E, GRAMD2A, FAM199X, SLC2A6, CD99L2, WASHC4, SEMA6C, PLAC8, YPEL1, COL12A1, PRICKLE4, DLGAP2, TPR, EFCAB3, EMSY, PRSS27, HOXA2, GAS6, RBP1, DPT, TLN2, TRPV4, SMIM40, USP32, SCD5, GYPC, CDC42EP5, SLC26A2, HDAC5, ZNF318, CREB3L1, DLK1, PABIR2, CTPS2, SYT12, LPCAT2, ZBTB20, SEPTIN7, LSP1, BMF, TEC, MGST2, ADARB1, DALRD3, XBP1, CPED1, NPFF, ACTN3, ANKLE1, EMC9, WDR44, THOC2, SULF2, SH3RF2, SH3D19, GNG7, NDRG1, ISLR, HAS1, WRN, SLC1A3, TTC14, PPFIBP2, MUSTN1, RAB40B, MRAS, VASN, POLR3GL, MT-ND1, GAS2L3, PLD3, RNFT2, RDH10, IL6R, CCL20, PPP1R1B, TRMT1L, NDRG3, FAR1, IGF2R, CCDC17, ACACB, CSRP1, ZFC3H1, DECR2, ABCG2, CENPC, EVC, IGF1R, JAK3, JRKL, FLT1, SSC5D, STAT5A, DRC2, TMEM14A, ACAT1, WDR72, KAT2B, TNFSF12, ZMYM5, PDE8B, MYSM1, GBP2, COL6A3, ANKRA2, TGFBI, PRELP, NFIX, FAH, CDHR1, NR2F6, SNX13, ZKSCAN8, PNISR, ZFHX2, SLC66A3, EPHB6, NAPRT, TRPV2, CCNI, BICRA, GAL3ST2, TMEM263, CHML, GLP2R, NHSL2, OSR1, OMD, CD33, CFP, LOX, CCL11, ITGA2B, ZKSCAN3, SP4, RASSF2, SEC23A, NDUFAB1, PAPSS2, WT1, CFAP119, FAM13C, MRGPRF, NSDHL, SPATA1, CPEB4, DTX3L, FYCO1, PCDHB12, MFSD2B, IQSEC2, FKBP14, SULT1A1, VGLL4, RBL2, CAPNS2, MAP2K6, STYK1, CATIP, ZAN, ABCA7, ACAT2, CCDC73, COL20A1, UTP14C, RALGDS, ATP11C, MT-ND2, SCX, KNL1, PCCB, SLAMF8, GOLPH3L, GPR173, JUP, NFIB, KLHL28, PLAU, ANKRD37, TBXA2R, SIX5, ADAMTSL4, MASTL, PILRA, C3, ARHGAP32, KISS1R, GBP7, DAB2, UNC13C, CACNA1G, LMO4, GAS2, RASSF7, ABHD14B, DIAPH2, TEP1, RANBP2, RNF144A, PKIA, TLCD3B, MICAL1, TET1, RNF150, MMP17, PITPNM3, H2BC21, PIANP, TMEM44, SYCE2, DENND3, PCDHGA12, TBC1D8B, FOXO4, CASTOR2, COL8A1, DSE, DEPP1, BRCA2, MUC2, KAT6B, NWD1, CELF2, PPP1R3B, ZHX1, SLC27A3, MMAB, VSIG10L, SERINC5, BBS10, TEKT2, AKAP9, CBX7, HSPA12B, IL17RD, HMGCR, GOLGB1, ITM2B, LTBP2, IL1RAP, PROX2, PXMP4, PRCD, CCDC8, PPP6R2, PRUNE2, PHKA2, ANGPT4, GRK5, PPARGC1A, OSBPL8, ASPA, PAQR8, MAPT, MUC1, PLA2G4B, AMT, MRTFA, PCDHB10, TRIP11, MMAA, PREX2, JAM2, HYI, PDZK1IP1, GPC4, RAB3IL1, DCN, ETNK1, PHYHIPL, SYNM, MSI1, HSPA12A, COQ8A, PCDHGA4, TMEM106B, TMEM67, ARID4B, NAB2, CTSO, TUBA1A, GNAI2, GFRA2, LRRCC1, PLEKHG4, GPR135, GJB5, PCDHGA10, SUGCT, TNFAIP8, PSPC1, PARP14, CREB3L2, UNC13A, METTL23, PTCH1, PCDHB8, TLR7, APPL2, PTMS, WNT2B, ROR1, MCUB, LOXL1, HOXD4, NUDT16, CASQ2, TRAM2, KMT5C, FBLIM1, PLCB2, SNX29, LIPE, SUSD6, RADIL, IL1R1, DCLRE1C, CEP295NL, NUSAP1, TAPBP, ARHGAP5, GPC6, AQP3, ZEB1, FAM168A, STARD9, KMT2E, SNX21, A4GALT, SSBP2, GBP4, COL27A1, OAZ3, SLC16A3, UPK3B, CCDC125, SMOC2, ALPK1, CLCN1, RFX2, CAMTA2, ARRB1, SAMD14, PPP1R13B, ZNF292, NHERF2, BICDL1, ARRDC1, CLCN6, SAMD10, LETM2, PFKFB3, UACA, TNFRSF9, H4C11, TCF7L2, NXF3, COQ8B, TLR2, GCHFR, NAGA, GALNT9, OPLAH, GJC2, POSTN, ERCC6L2, GNA14, STEAP3, EFCAB8, THSD7A, CLEC2D, CEP135, ATN1, PLIN4, RECK, CHIC1, KIF13B, IMPACT, WNT10B, ZNF414, TNRC6B, AKAP13, KREMEN1, FZD5, FNDC10, PYROXD2, FMN1, FAM193B, DDX60, CTDSPL, GAS1, MT-ND4L, FAT4, GLRX, DEPDC1, ST3GAL2, HMMR, COX20, SLC6A7, GGT6, MGST1, ORM2, RUFY4, CXXC4, FGF7, ARHGAP42, IDH1, PWWP3B, BST1, SLC39A13, CLN3, IL6ST, SLC2A10, WDR19, CFAP97, CUL9, UTRN, RBMS3, GLT8D1, SPTBN1, ASAP3, ZFR2, CLU, ALDH4A1, ENPP3, TRPM6, LDLR, FAM124A, YES1, HERC3, OCRL, CREBL2, PARP16, PAQR4, ZBTB16, HAGHL, ZKSCAN7, H6PD, CCL17, ANKRD35, GPHA2, PMP22, CLDN19, FBXO32, ATRX, CWF19L2, GNGT2, PSD4, SLC25A23, ANKRD44, PIK3C2A, RP2, SPOPL, PHF1, PRR22, XK, HACL1, ANXA1, NKTR, CFAP210, GDPD2, TRIB2, GGN, ITGBL1, BRWD3, FAM162A, ERBIN, NPAS4, TGFBR2, LXN, HINT3, MRC2, MARVELD1, SP3, INO80D, UCN2, CIC, COL28A1, COLEC12, INF2, NOD1, BOC, PTEN, CALML4, APBB2, GORAB, EPAS1, ROCK2, TBC1D32, HYKK, KANK3, CORO2B, KIF20B, BDH2, NEK8, PPP1R3F, CAVIN2, HACD4, NYNRIN, ZBTB41, FOXS1, LRP1, ZC4H2, SEMA4A, SLC46A3, NOS2, GSAP, ZKSCAN2, ADAM12, IGIP, ABCA1, IGF1, CDKN2C, LDHD, SUSD1, KRT13, KBTBD7, TLE6, CROCC2, VCAM1, H2AC19, CERS4, KCNK3, FRAS1, ABHD18, CRACR2A, AZIN2, SP100, RFX7, TNNI3, BSN, SCAPER, CRAT, MAGED2, EGFR, LSS, GK5, TGFB1I1, SMC6, ADAM32, RTL5, SOX9, RLF, SPARCL1, PSCA, RIGI, SLC5A5, MAP3K8, FCGRT, PTN, U2SURP, ZMIZ1, PLAG1, MT-ND6, AHDC1, FAM171A2, TLR6, DOCK1, SYNE4, NME3, PMEL, CCPG1, AGTPBP1, GXYLT2, RBM41, DYNC2H1, KLF6, ITGA11, DISP2, PDGFRA, HIPK4, C1RL, ZC3H6, DENND1B, NPAT, PCDHGB2, PCYT1B, ABHD16A, LIMS2, BIRC3, PTS, ZFAND4, SEMA3F, EPB41L5, HSD17B11, IL18, TRPM4, ASPM, USP34, CCL2, IGLON5, BAIAP2, PCDHGC5, SNTA1, ZMYND15, ADAMTS4, NCAM1, LRP5, TLR1, KCTD21, NFKBIE, UNC13B, CYP2S1, ACBD5, HCFC1R1, ZNF260, CLEC11A, SIRT4, MPEG1, GALNT18, MAFA, MMP9, CKAP2L, C2CD5, TMEM176B, DCLK1, ARHGEF17, C1QTNF5, SYN1, CREB1, GPR153, EML6, ITGB4, MR1, EEIG2, MYLIP, DHRS9, RASSF4, NPR3, SLIT3, RICTOR, OLFML2B, CYP11B1, ZFHX4, SUSD2, PCDH19, AGO3, PCDHB16, STAP2, RAB36, CLCF1, KDM4B, FN1, PCDH7, GRIN3B, SOD3, FMOD, ALDH3B2, KCTD14, COL1A2, SCRN1, SLC7A7, SOX5, ELOVL6, LRRC56, CASP8AP2, EXD1, MTMR7, ATOSA, H1-2, RORC, ZFHX3, GJA5, COL23A1, RALGPS1, NEXN, RB1CC1, CDA, SHROOM3, SAMD9L, MGP, FDFT1, MAP4K2, ANKRD13D, NHERF1, ATP2B4, CFB, DST, CELF5, ZKSCAN4, ZFYVE16, KCTD7, ARVCF, PTGFR, PPP1R12B, SCN2A, ILK, FXYD3, AKAP12, RNASE10, KRT83, MFAP4, LPP, APC, LAMA5, LRIF1, TTYH1, RGS4, ZC3H7A, ANKRD55, MARF1, ECSCR, TSGA10, TMEM63A, PIGP, MAPK12, BAZ2B, TMEM240, YPEL2, ENTREP3, SFRP2, STRA6, TAS1R2, IDS, LBP, PIPOX, NEB, ZMAT1, ABCA9, B4GALT5, NR1D1, SLC16A4, REV3L, TUBB2A, PFKL, PGAP1, PID1, FBXL8, PAK1, TGFBR3, FAM161A, SYT13, TREX1, ZUP1, FHIP1A, SMCO3, ABCD1, TRIM43, P4HA1, ZFP36L1, FMNL2, PCDH18, TM6SF1, ARHGAP23, COL4A5, IRS1, NFATC2, PPP2R3A, CCDC88A, RAB6B, WDR27, CXXC5, ABI3BP, MPP2, AJM1, LRP2BP, PCDHB7, SLC5A9, RC3H2, VSIR, MTCH1, LGI4, STK3, EDN2, SRPX2, ATL1, H3C4, PEAR1, DNAAF3, PARM1, ZDHHC2, ZFP62, TBX15, PCMTD1, ARHGEF39, WDR13, BMPR2, ZBED6, ATAT1, H1-4, STX11, BRAF, MSMO1, PGGT1B, TNMD, JMJD1C, CDKL2, UPF3B, BCORL1, TSPAN11, PTK2B, KLC4, EPOR, RSU1, BDP1, HOXA6, FKBP1B, SV2A, ALDH3B1, SPATA2L, KANK2, TTYH3, RTP4, LYPD6B, PAXX, MAML2, VDR, USP18, ALOX5AP, B3GNT9, BNIP3L, RABGAP1L, ANPEP, ADAMTS7, MED13, CEP170, DHCR7, CD248, ALDH6A1, KIF11, SPOCD1, PEAK1, CNGA2, IL2RB, UBE3A, CC2D2A, C8G, MAGI2, ERI3, UBN2, ACTA2, ARHGAP28, NATD1, ATP6V1G2, LNX1, CCDC171, SIK1, TSC22D2, RUNX1T1, SMAD6, ZFP37, SEMA6A, TGFB3, PDGFB, STAT2, CUBN, GPR146, ATG16L2, NPHP3, CRIP2, NOVA2, AOC1, TNFRSF25, MT-ND3, SETD2, ZBTB4, NTN1, CDKN1B, RGL1, PRICKLE1, RGS5, KCNK10, INSIG1, TRIM23, SAA2, ARHGEF9, METTL27, TNFAIP6, SYAP1, BGN, CDON, KLHDC8B, DNM1, G2E3, PRR18, SMC3
